Gene lists read by software from the paper's tables and supplementary files (Rummagene). Names were converted to human gene symbols, whatever the organism studied; row order is not kept.

Genes (1021): PDGFA, GRIFIN, COL19A1, IFNA7, IL2, CTSH, NCAN, TCHH, IL15, PXDNL, FGF10, IL17A, AMELX, MATN2, TGM3, FBN2, ITIH2, IL20, IGFBP1, TGM7, FNDC1, FGF13, A2M, ANXA9, SERPINB2, HAPLN1, ADAM12, PLXNA4, MFGE8, CCN2, PLXND1, FGF7, CXCL13, GPC4, IL23A, COL5A1, ADAMTS2, COL4A2, EMID1, FLG2, PTN, FGF4, IL7, RSPO2, SRGN, PCSK5, SERPINB8, CBLN1, ZP2, IHH, ADAM29, CXCL2, S100A1, PDGFC, BMP8B, SERPINA2, S100A7A, SLIT3, MUC15, FGF18, ADAM9, ADAM18, HPSE2, ANXA7, IGFBP5, NRG2, ADIPOQ, SERPINH1, SERPINB7, MMP11, CCN6, S100A8, IFNA2, FCN1, PCOLCE2, IGFBP2, COL9A2, ZP3, NTNG2, LGALS12, S100A9, MUC17, SEMA3C, PRSS12, IGSF10, PLXNB2, PLXDC1, PRELP, PLXNB1, COL11A1, SERPINA3, SVEP1, LTBP3, WNT11, HPSE, FBLN7, WFIKKN1, SPAM1, S100A14, ACAN, FSTL1, MMP8, IL6, CLEC11A, SDC1, LGALS13, CCL16, MUC1, EFEMP1, FGF1, IL1A, C1QL4, COL3A1, EPGN, ADAM20, ADAMTS8, WNT3, FREM2, NPNT, SCUBE2, COLEC11, NODAL, CSF3, COL10A1, ESM1, MFAP4, REG3A, P4HTM, TNFSF18, AMBN, GH1, C1QTNF4, RPTN, MUC22, LUM, CPAMD8, THBS1, CLC, SFTPA1, COL9A1, F2, TGM5, MMP16, WNT6, GPC1, AGT, PLXNC1, CST9L, LEP, AMH, SFRP1, CSPG4, LGALS3, SFTPD, TNFSF10, SRPX2, COL6A6, CFC1, FGL2, ITIH4, LGALS9C, SEMA4A, WNT9A, IL11, CCL7, CCL11, LGI2, CCL14, PLAU, COL13A1, SEMA3G, CHRD, IL38, CCN5, CRLF1, C1QTNF2, GH2, ASPN, ANXA10, ZPLD1, HRG, EGFLAM, MMRN1, IL17F, CCL22, CLEC7A, CST1, CLEC4C, CLEC5A, C17orf58, WNT1, IFNA10, CTSO, EGLN1, LAMC2, ADAM23, HTRA4, SEMA3B, SPOCK1, BDNF, PAPPA, ADAMTS9, ANXA6, GPC5, SEMA4B, FASLG, CLEC18C, LGALS14, XCL2, F13B, CXCL9, MMP27, SEMA6A, CXCL10, CTSB, SERPINA10, HCFC1, CNTF, C1QL3, PF4V1, CXCL8, MMP26, GPC3, VIT, SERPIND1, TMPRSS15, WNT10A, VWA7, CBLN3, CST4, COL16A1, SMOC2, WNT4, REG3G, MFAP3, PRSS1, TGFA, FGF21, INHBB, MUC13, ANXA1, CLEC2A, C1QTNF5, FN1, WNT3A, ADAMDEC1, TNFSF14, TECTB, HYAL3, ADAMTSL5, PLAT, ADAMTS18, IFNA14, ADAMTS6, IGFBP7, LGI1, CCL26, PF4, MATN4, IL36B, C1QTNF6, SERPINB9, IFNE, PGF, GREM1, MDK, MFAP1, GDNF, TNFSF9, BSPH1, CTSA, TGFB3, HAPLN3, RELN, P4HA1, BMPER, PLOD2, CCL15, AMELY, FGFBP2, CRHBP, ANXA3, EMILIN3, FGFBP3, C1QB, GPC6, CXCL12, C1QL2, ADAMTS16, VWCE, ELFN1, ELSPBP1, MATN1, C1QTNF3, SEMA3D, OMD, COL4A1, COL25A1, VTN, HTRA1, IGF1, CTSZ, FAM20B, CCL5, OTOG, SEMA7A, ADAMTSL4, SERPINC1, GAS6, VWDE, INSL5, CLEC3B, CLEC4D, MUC20, MMP25, IFNA1, PLOD3, SLPI, HCFC2, ANXA5, WFIKKN2, COL26A1, F13A1, DSPP, SFRP5, OTOL1, C1QA, TNFAIP6, SFTPC, COL9A3, HBEGF, LEFTY2, LGALS9, LTBP1, HABP2, VWA2, CXCL1, SCUBE1, MUC19, FGF19, CST5, COL28A1, NTN3, TNXB, WNT5A, SEMA6C, NELL1, EGLN2, GDF15, HAPLN4, CCL8, CCL28, SERPINB11, BCAN, SPON1, TGM2, FRZB, LAMA2, IFNA6, HGFAC, S100A6, EGLN3, SERPINB6, COL8A2, SERPINE1, NGF, IL12B, WNT10B, HYAL1, NID2, IFNA4, SERPINI2, MUC5B, FLT3LG, BMP15, PAPPA2, IL9, ISM1, THBS2, SERPINB13, IL1RN, EMCN, COL1A1, KNG1, SERPINA9, ADAM7, COL18A1, ANGPTL1, PARM1, ANGPT2, F10, COL14A1, BMP7, EMILIN2, REG4, CTSE, CLEC6A, IFNG, BMP10, GDF5, SEMA3E, ITIH3, CLEC2B, ANGPTL3, AGRN, S100A2, KERA, ISM2, REG1A, MEGF9, LGALSL, CST3, ADAMTSL1, HTRA3, INS-IGF2, ABI3BP, PI3, FSTL3, CXCL6, COL5A2, CCN4, EYS, SERPINA6, REG1B, SERPINF1, MBL2, CXCL5, CXCL11, BRINP3, FGF11, THPO, LAMB4, TLL2, IFNW1, C1QTNF9B, FGF8, ARTN, MMP1, MMP21, C1QTNF7, LOXL1, CCL20, EPO, BRINP2, SPP1, SBSPON, PDGFD, GDF10, FMOD, LAMA3, INTS6L, MMP3, MFAP5, ADAM22, ADAM15, SLIT1, CTSV, CTSS, ITIH6, SERPINB1, EBI3, FGB, CSF1, SERPINB5, TGFBI, CHRDL2, LTA, BMP4, IL34, BMP1, CCL4L2, RSPO1, IL37, ADAMTS14, MMP10, EGF, EDA, INSL3, MUC21, MUC6, CLEC18A, CBLN4, PZP, VWF, CD209, NTN4, P4HA3, MMP23B, THBS3, IGFBP3, COCH, COL11A2, ECM2, ADAM28, IFNK, CSTB, TIMP1, LTBP2, ADAM19, MUC16, P3H3, ADAM17, CD109, SEMA4D, VWA3A, COL20A1, AMBP, MUC7, ADAM21, CTF1, IL36G, CSF2, BGN, MEP1B, LAMA4, BMP6, CTSC, GLDN, FGF2, KCP, PODNL1, HMCN2, EMILIN1, FGL1, LAMC1, FGF6, CXCL3, CRELD2, IL36RN, NTNG1, SPOCK2, ADAMTSL3, VWA5B2, MGP, CCL3, CCL25, IFNA13, PRG4, LGALS4, BTC, PRL, CELA2B, LOXL3, INHBC, CLEC17A, FGA, TNFSF11, DMBT1, COLQ, SERPINF2, CLEC4A, CCL21, ANOS1, TNN, WNT16, CCL27, TINAGL1, SMOC1, FGF3, COL4A5, DPT, NTN1, INHBE, LGALS1, ADAMTSL2, ADAMTS10, MMP24, NTF3, ANGPT4, ANXA8L1, SDC2, ASTL, CLEC4M, CSPG5, TCHHL1, LMAN1, TNC, IFNB1, SERPINB12, ANGPTL4, NTF4, SFRP4, PIK3IP1, SEMA4G, CCL23, LGALS7, PAPLN, LGALS8, CELA3A, TNFSF12, SDC3, MMP12, ZP1, OPRPN, SERPINB3, PLG, HRNR, FCN3, CX3CL1, HYAL4, ADAMTS3, SERPINA5, WNT2B, THBS4, PLXDC2, BMP8A, CELA3B, THSD4, FBN3, TGM4, S100A16, ADAM32, OGN, EREG, SHH, COMP, LGALS16, FREM1, MST1, PLXNA3, COL6A3, SEMA3F, CLEC1B, ADAMTS7, MMP9, S100B, TGFB1, FGF20, IL24, CPN2, HGF, MMP13, COL17A1, TNFSF13B, C1QL1, WNT8A, IL1B, DMP1, CLCF1, NGLY1, TIMP3, CSTL1, SEMA6D, CLEC19A, MUC5AC, OGFOD1, ADAMTS15, TGFB2, LAMB1, WNT9B, TNFSF13, CLEC18B, MATN3, CRISPLD2, ITLN1, LGALS2, RSPO3, SERPINA7, P3H1, LAMC3, FCN2, ELN, TPO, CTSD, CHAD, ANGPTL6, IFNA17, FLG, BMP2, SNED1, FGF22, CST6, CDCP2, CCL24, ADAMTS4, COL5A3, IGFBPL1, SULF2, ANGPTL7, MASP2, SDC4, CLEC10A, FGF12, GDF3, F12, PCSK6, CST8, SEMA3A, CCL2, S100A10, TIMP2, CCBE1, CCL4, C1QTNF9, TECTA, MASP1, CTSW, WNT8B, ST14, HAPLN2, ANGPT1, INHA, SPARCL1, IL22, COL4A3, TNFSF8, ANXA8, SFRP2, EGFL8, XCL1, SCUBE3, ADAMTS13, ADAMTS1, ADAM30, OPTC, PCOLCE, CST9, SERPINA11, PODN, FBLN1, C1QTNF8, CRLF3, FGF16, MUCL1, ITLN2, MUC3A, VWA1, COL27A1, INHBA, SEMA6B, MEGF6, CTSK, LRG1, S100P, ADAMTS17, P3H2, FBLN2, SEMA4C, TSKU, KAZALD1, LAMB3, SFTPA2, F9, BMP3, HYAL2, SULF1, F7, CSHL1, TIMP4, IL17D, SPARC, CLEC14A, ADAMTS12, MEPE, CLEC9A, CCL1, FGG, MEGF11, WNT2, CLEC4F, MMP14, LGALS9B, CCL3L3, COL23A1, A2ML1, FRAS1, CCL13, PSPN, LMAN1L, ELFN2, LOXL4, MEP1A, CCN1, INSL6, CRIM1, TNR, SERPINA1, COL8A1, FGF5, NID1, S100A13, WNT7B, FNDC8, S100A11, IFNA21, HHIP, LAMA1, ANGPTL2, TLL1, FAM20A, HMSD, SERPINB4, SPON2, EDIL3, COL4A6, CSH1, VWA5A, ADAM10, SERPINE3, NTN5, IGFBP6, DHH, SPOCK3, S100A5, ADAMTS5, IL5, EGFL6, S100G, IBSP, CLEC12B, KY, SEMA5A, FGF14, MXRA5, MMP15, IL4, ADAMTS20, CELA1, SEMA5B, ADAM33, MUC12, IGF2, OVGP1, FREM3, CFC1B, IL19, INS, CBLN2, COLEC10, HMCN1, TNF, IL16, HSPG2, FAM20C, IFNA8, LTBP4, CST2, ADAMTS19, IL13, VWC2L, COL6A1, GPC2, VEGFC, OIT3, WNT7A, CELA2A, COL7A1, DCN, VWC2, POMZP3, FBLN5, FGF9, SEMA4F, MUC8, LEFTY1, CCL18, ADAM2, MSTN, MMRN2, CLEC4E, S100A7, LIF, VEGFD, C1QTNF1, FST, VWA5B1, CRISPLD1, CTHRC1, CXCL14, KITLG, S100Z, SERPINA12, CTSG, IL26, MMP2, SRPX, SFTA2, VWA3B, WNT5B, GDF1, SERPINI1, SERPING1, CTSF, CLEC12A, INTS14, NRG1, COL6A2, MMP19, FGF23, CRELD1, SLIT2, SERPINB10, PRG3, S100A12, CTSL, SFTPB, ADAM11, SERPINE2, P4HA2, COL24A1, IGFBP4, MFAP2, ANGPTL5, PLOD1, COL1A2, PRSS2, RSPO4, PXDN, VCAN, COLEC12, OGFOD2, MUC4, MMP28, PRSS3, PRG2, CSH2, S100A3, ANXA4, C1QC, POSTN, SERPINA4, COL22A1, MEGF8, COL4A4, NRG4, CCL4L1, MMP17, GDF2, FGFBP1, COL2A1, NELL2, MMP7, PAMR1, ITIH1, TGM1, LOXL2, NDNF, BMP5, IL3, LOX, ANXA2, LAMA5, NRTN, FGF17, ANXA11, LPA, CLEC2L, GDF9, VEGFB, IL18, NRG3, COL15A1, PLXNA2, CLEC4G, TSPEAR, AREG, COL6A5, ECM1, WIF1, CILP, GDF6, ZFP91, TINAG, IL17C, ITIH5, TNFSF4, AEBP1, IGFALS, CILP2, PLXNA1, IMPG2, OSM, ADAM8, GDF7, GDF11, BGLAP, HPX, CLEC1A, LGI4, PDGFB, CCL17, NYX, TNFSF15, LGI3, TGM6, LTB, IL12A, COL21A1, EGFL7, CRNN, PLXNB3, MMP20, CSTA, COL12A1, EPYC, CLEC3A, CST11, CLEC2D, PPBP, ZP4, IL25, CHADL, EFEMP2, CCL19, VEGFA, FBN1, ANXA13, CST7, FNDC7, ELANE, IL17B, CHRDL1, S100A4, IL36A, IFNA16, IFNA5, MUC2, IL10, LAMB2, MEGF10, IMPG1
Column: JEX2-5-e70186-s002.xlsx-Hs_Matrisome_Masterlist-Gene_Symbol

Paper: PMC13572908
